Source: Rummagene, which extracts columns of genes from supplementary tables. Genes are given as human symbols even where the study used another organism, and not in the table's order.

Genes (5): METTL3, METTL14, YTHDF2, FTO, WTAP
Column: NRR-20-1582.nxml-Table_1-Regulators

Genes (8): PRRC2A, FTO, ALKBH5, WTAP, YTHDF1, METTL3, YTHDF2, METTL14
Column: NRR-20-1582.nxml-Table_2-Regulators

Paper: PMC11688559
